Paper: PMC8977517
Gene lists read by software from the paper's tables and supplementary files (Rummagene). Names were converted to human gene symbols, whatever the organism studied; row order is not kept.

Column: mmc4.xlsx-Tab_1-Gene; mmc4.xlsx-Tab_2-Gene
Caption: See also Figure S6; Tables S2, **S3**  Table S3. Phospho-proteomics analysis matrix: naive HNFL-LX versus 2 DPI HNFL-LX, naive NRGL-LX versus 2 DPI NRGL-LX (Excel file), related to Figure 5
Genes (2206): AAGAB, AARS1, AARSD1, ABCA3, ABCC1, ABCC3, ABCF1, ABHD12B, ABHD16A, ABI1, ABL1, ABL2, ABLIM1, ABLIM2, ABLIM3, ABRAXAS1, ABRAXAS2, ACACA, ACAP2, ACBD5, ACD, ACIN1, ACLY, ACSM4, ACSS2, ACTR8, ADAM19, ADAM9, ADAMTSL4, ADAR, ADARB1, ADCY2, ADCY6, ADD2, ADD3, ADGB, ADGRA2, ADGRD2, ADNP, ADRM1, ADSL, AFAP1L1, AFDN, AFF1, AFF4, AGAP3, AGER, AGFG1, AHCTF1, AHDC1, AHNAK, AHNAK2, AIMP1, AJUBA, AK1, AK9, AKAP1, AKAP10, AKAP11, AKAP12, AKAP13, AKAP6, AKAP8, AKAP9, AKNA, AKR7A2, AKT1S1, ALAD, ALG3, ALKBH5, ALKBH8, ALPK3, ALS2, ALYREF, AMOTL1, AMOTL2, AMPD2, ANK2, ANK3, ANKHD1, ANKIB1, ANKRD11, ANKRD13D, ANKRD27, ANKRD54, ANKS1A, ANKS6, ANKZF1, ANO6, ANP32A, ANXA1, ANXA4, ANXA5, AP2A1, AP3D1, APBA3, APBB1IP, APC, API5, APOBR, APPL1, APTX, AQP4, ARAF, ARAP1, ARAP3, ARFGAP1, ARFGAP2, ARFGAP3, ARFGEF3, ARFIP1, ARHGAP1, ARHGAP12, ARHGAP17, ARHGAP21, ARHGAP23, ARHGAP25, ARHGAP27, ARHGAP28, ARHGAP29, ARHGAP31, ARHGAP32, ARHGAP39, ARHGAP4, ARHGAP42, ARHGAP45, ARHGAP6, ARHGAP9, ARHGEF1, ARHGEF10, ARHGEF11, ARHGEF12, ARHGEF15, ARHGEF17, ARHGEF18, ARHGEF2, ARHGEF25, ARHGEF26, ARHGEF28, ARHGEF40, ARHGEF5, ARHGEF6, ARID1A, ARID3A, ARID4B, ARL6IP4, ARL6IP6, ARPC5L, ARRB1, ARVCF, ASAP1, ASAP3, ASCC2, ASMTL, ASPH, ASPSCR1, ATAT1, ATG16L1, ATG16L2, ATG9A, ATP10A, ATP11A, ATP11C, ATP13A3, ATP2A2, ATP2B4, ATP5F1B, ATRX, ATXN1, ATXN2, ATXN2L, ATXN3, AUTS2, AZI2, BABAM1, BAD, BAG3, BAG4, BAG6, BAIAP2, BAIAP2L1, BAZ1B, BAZ2A, BBLN, BCAM, BCAS1, BCAS3, BCKDK, BCL3, BCL6, BCL7C, BCL9, BCL9L, BCLAF1, BCLAF3, BEND3, BET1L, BICC1, BICD2, BIN1, BIN2, BIRC6, BKGD, BLOC1S3, BLTP1, BLTP3A, BMS1, BNIP3, BNIP3L, BNIPL, BOD1L1, BORCS6, BPTF, BRAF, BRAP, BRAT1, BRD1, BRD3, BRD9, BRWD1, BTBD10, BTF3, BTLA, BTN2A2, BUD13, BYSL, C11orf16, C11orf52, C11orf96, C12orf43, C16orf54, C19orf53, C1orf116, C1orf198, C1orf226, C1orf35, C1orf52, C1orf87, C21orf58, C2CD2L, C2CD3, C3, C3AR1, C6orf132, C7orf57, C9orf152, CA13, CABIN1, CABLES1, CACNA1A, CACNA1C, CACTIN, CADPS2, CALD1, CAMK4, CAMKK1, CAMSAP1, CAMSAP3, CANX, CAP1, CAPN1, CAPN15, CAPN7, CAPRIN1, CAPRIN2, CAPS, CAPZA1, CARD11, CARHSP1, CARMIL1, CARMIL2, CARS1, CASC3, CASKIN2, CASP3, CASP7, CAST, CASZ1, CAT, CAV1, CAVIN2, CAVIN3, CBL, CBX6, CBX8, CC2D1A, CCAR2, CCDC102A, CCDC117, CCDC124, CCDC13, CCDC137, CCDC149, CCDC157, CCDC167, CCDC190, CCDC39, CCDC40, CCDC6, CCDC61, CCDC71, CCDC74A, CCDC78, CCDC8, CCDC86, CCDC88B, CCDC88C, CCDC9, CCDC93, CCDC9B, CCM2L, CCNK, CCNO, CCNY, CCNYL1, CCR1, CCR5, CCZ1, CD163, CD244, CD248, CD2AP, CD2BP2, CD44, CD74, CD93, CDC26, CDC37, CDC42BPB, CDC42BPG, CDC42EP1, CDC42EP3, CDC42EP4, CDCA5, CDHR3, CDK12, CDK13, CDK16, CDK17, CDK18, CDK5RAP2, CDKL2, CDKN1C, CDKN2AIP, CELSR1, CEMIP2, CENPA, CENPT, CEP112, CEP128, CEP131, CEP135, CEP162, CEP164, CEP170, CEP170B, CEP250, CEP290, CEP295, CEP41, CEP78, CEP83, CEP97, CETN2, CFAP157, CFAP251, CFAP276, CFAP410, CFAP43, CFAP45, CFAP57, CFAP61, CFAP77, CFAP91, CGN, CGNL1, CHAF1A, CHAF1B, CHAMP1, CHCHD6, CHD1, CHD3, CHD8, CHLSN, CIAPIN1, CIC, CIMAP1B, CIMIP2C, CIRBP, CKAP5, CLASP1, CLASP2, CLCC1, CLCN7, CLDN18, CLDN23, CLDN3, CLDN4, CLEC14A, CLIC1, CLIC6, CLINT1, CLIP1, CLIP2, CLMN, CLN3, CLN6, CLNS1A, CMKLR1, CMTM7, CMTR1, CNDP2, CNKSR1, CNKSR3, CNNM3, CNOT12, CNOT4, CNP, CNTROB, COBL, COBLL1, COG1, COG4, COG5, COIL, COL1A1, COL1A2, COL5A2, COL6A3, COMMD5, COPE, COPRS, CORO1A, CORO1B, CORO7, COTL1, CPSF4, CRACD, CRACDL, CREM, CRIP2, CROCC, CRTC1, CRTC2, CRTC3, CRYBG3, CSNK1D, CSNK1E, CSPP1, CSTF2, CTDSPL2, CTIF, CTNND1, CTPS1, CTPS2, CTR9, CTTN, CTU2, CUL4A, CWC22, CWF19L2, CYBRD1, CYS1, CYTIP, DAAM1, DAAM2, DAB2, DACH2, DACT3, DAP, DAPK1, DAXX, DBI, DBNL, DCAF10, DCAF8, DCDC2B, DCK, DCLK1, DCP1A, DCP1B, DDA1, DDHD1, DDI2, DDX17, DDX3X, DDX3Y, DDX41, DDX42, DDX49, DDX54, DEK, DENND1A, DENND1C, DENND2A, DENND2B, DENND3, DENND4C, DENND5A, DES, DFFA, DGKZ, DHCR7, DHX16, DHX38, DHX9, DIAPH1, DIDO1, DIP2A, DIP2B, DIP2C, DKC1, DLG2, DLG5, DLGAP4, DMTN, DMXL2, DNAAF2, DNAH6, DNAI4, DNAJB2, DNAJB6, DNAJC1, DNAJC17, DNM1L, DNMT3A, DNPH1, DNTTIP2, DOCK1, DOCK2, DOCK4, DOCK5, DOCK6, DOCK7, DOCK9, DOK1, DOK3, DPF2, DPH2, DPM1, DPP3, DPY30, DPYSL3, DSG2, DSN1, DSP, DST, DTHD1, DTL, DTNA, DTX3L, DUS3L, DUSP16, DVL1, DYNC1I1, DYNC1LI1, DYNC1LI2, DYNLT4, DYRK2, EAPP, EBNA1BP2, EDC3, EDC4, EEA1, EEF1D, EEF2K, EEF2KMT, EEPD1, EFCAB7, EFR3A, EFS, EGFR, EHBP1L1, EHD1, EHD2, EHMT2, EI24, EID2, EIF1AD, EIF2B4, EIF2B5, EIF3A, EIF3J, EIF4B, EIF4EBP2, EIF4ENIF1, EIF4G1, EIF4G3, EIF4H, EIF5, EIF5B, ELF1, ELK3, ELOA, EMD, EML1, EML2, EML3, EML4, ENAH, ENKD1, ENTREP1, EP400, EPB41L1, EPB41L2, EPC2, EPN1, EPN2, EPPK1, EPS8, EPS8L2, EPSTI1, ERBB2, ERBIN, ERCC5, ERCC6, ERF, ERG, ERICH3, ERMP1, ESAM, ESYT1, ETHE1, ETNPPL, ETV6, EVI5, EVI5L, EVL, EVPL, EXOC3L1, EXOC3L4, EXPH5, F11R, F13A1, FADD, FAM110B, FAM114A1, FAM117A, FAM117B, FAM120A, FAM13A, FAM149A, FAM161B, FAM171A1, FAM171A2, FAM174C, FAM193A, FAM219B, FAM53B, FAM76B, FAM9A, FANCD2, FANK1, FARP1, FARP2, FASN, FAT3, FBF1, FBXO4, FBXO6, FBXW9, FCER1G, FCF1, FCHO2, FCHSD2, FEZ1, FEZ2, FGD2, FGD6, FHOD1, FILIP1, FKBP15, FKBP3, FKBP4, FLCN, FLII, FLNA, FMNL3, FMO5, FN1, FNBP1, FNBP1L, FNBP4, FNDC1, FNIP2, FOSL2, FOXA1, FOXK1, FOXK2, FOXO3, FOXS1, FRMD4A, FRMD4B, FRMD8, FRMPD4, FRY, FRYL, FSIP2, FTH1, FTHL17, FUBP1, FUBP3, FUNDC2, FYB1, FYCO1, FYRD1, FYTTD1, FZD6, GAB1, GAB3, GAK, GAPDH, GAPVD1, GAS2L1, GAS2L2, GASK1B, GATAD2A, GBF1, GCSAML, GDAP1, GEM, GEMIN4, GFAP, GIGYF1, GIGYF2, GIMAP5, GIPC1, GIT1, GIT2, GJA5, GLCCI1, GLI1, GLI2, GLYR1, GMIP, GMPR2, GNG7, GNL1, GOLGA3, GOLGA4, GOLGB1, GOLIM4, GOLM1, GOLM2, GORASP2, GPA33, GPATCH1, GPATCH8, GPKOW, GPN1, GPR153, GPR39, GPR68, GPR84, GPRC5C, GPRIN1, GPRIN2, GPRIN3, GPSM1, GRAMD1A, GRAMD2B, GRAP2, GRIP1, GRIPAP1, GSDMD, GSDME, GSE1, GSTA3, GTF2F1, GTF2I, GTF3C2, GTF3C4, GTPBP1, GUCY1A2, GYS1, GZF1, H1-10, H1-3, H1-5, H2AX, H2BC21, HARS2, HAUS6, HBP1, HCFC1, HCLS1, HDAC1, HDAC4, HDAC6, HDAC7, HDGF, HDGFL2, HDLBP, HELZ, HERC1, HERC6, HEXIM2, HIC1, HIRIP3, HIVEP2, HK3, HLA-E, HLCS, HMGA2, HMGN1, HMOX1, HNRNPA0, HNRNPC, HNRNPH3, HNRNPL, HNRNPLL, HNRNPM, HNRNPU, HNRNPUL1, HNRNPUL2, HOMER3, HOXA4, HP1BP3, HRC, HS1BP3, HS2ST1, HSD11B2, HSD17B4, HSF1, HSP90AA1, HSPA1B, HSPA2, HSPB1, HSPB6, HSPBP1, HTATSF1, HUWE1, HYCC2, ICAM1, ICE1, IFI16, IFIT1, IFIT2, IFIT3, IFNAR2, IFT140, IFT38, IFT52, IFT54, IFT74, IFT88, IGDCC4, IGF2BP3, IGF2R, IKBKE, IKBKG, IKZF1, IKZF3, IL16, IL6ST, ILF3, ILKAP, INCENP, INO80E, INPP5E, INPPL1, IQCN, IQGAP1, IRAG1, IRAG2, IRAK1, IRF2BP1, IRF2BP2, IRF2BPL, IRS1, IRS2, ITGA5, ITGB4, ITGB7, ITPKB, ITPR3, ITPRID2, ITSN1, ITSN2, IWS1, JADE3, JCAD, JHY, JMY, JPT1, KANK1, KANK2, KANK3, KANK4, KANSL1, KANSL3, KAT6A, KBTBD11, KCNQ1, KCTD12, KDM1B, KDM2A, KHDRBS1, KHSRP, KIAA0408, KIAA1143, KIAA1217, KIAA1614, KIAA1671, KIAA2012, KIDINS220, KIF13A, KIF13B, KIF1B, KIF1C, KIF21A, KIF21B, KIF5B, KIF7, KIT, KLC2, KLC3, KLC4, KLF11, KLF16, KLHL22, KMT2A, KMT2B, KMT5B, KNOP1, KPNA5, KRI1, KRR1, KRT18, KTN1, L3MBTL3, LAD1, LAP3, LARP1, LARP1B, LARP4B, LARP7, LAS1L, LASP1, LAT, LAT2, LATS1, LBR, LCA5, LCP2, LEMD2, LEMD3, LEO1, LIG1, LIG3, LILRB4, LILRB5, LIMA1, LIMCH1, LIMD1, LIME1, LIPE, LLGL2, LMCD1, LMNA, LMNB1, LMNB2, LMO7, LMOD1, LMTK1, LMTK2, LNP1, LPAR1, LPAR5, LPCAT1, LPIN1, LPIN3, LPP, LPXN, LRBA, LRCH3, LRCH4, LRMDA, LRPAP1, LRRC1, LRRC40, LRRC47, LRRFIP1, LRRK2, LSM14A, LSP1, LSR, LTA4H, LTB4R, LTBP2, LUC7L, LUZP1, LYSMD1, LYSMD2, LYST, LZTS1, LZTS2, MACF1, MACROH2A1, MADD, MAGED1, MAGED2, MAGI1, MAGIX, MAK, MAML1, MAML2, MAP1A, MAP1B, MAP1S, MAP2, MAP2K2, MAP3K1, MAP3K11, MAP3K2, MAP3K20, MAP3K3, MAP3K8, MAP4, MAP4K1, MAP4K4, MAP4K5, MAP7, MAP7D1, MAPK15, MAPK1IP1L, MAPKBP1, MAPRE2, MARCKS, MARF1, MARK1, MARK2, MARK3, MARVELD2, MAST2, MAST3, MAST4, MATR3, MAVS, MBD1, MBD2, MBLAC1, MCF2L, MCM2, MCM4, MCOLN1, MCRS1, MCUR1, MDC1, MECP2, MED1, MED14, MED24, MED26, MEF2D, MELK, MEOX2, MEPCE, MFAP1, MFF, MFSD6, MGA, MGMT, MGRN1, MIA2, MICAL1, MICAL2, MICAL3, MICALL1, MICALL2, MIDEAS, MINDY1, MINDY4, MINK1, MISP, MKI67, MLF1, MLF2, MLLT1, MLLT10, MLPH, MORC2, MPDZ, MPHOSPH8, MPLKIP, MPRIP, MPZL2, MRC2, MRE11, MREG, MRGPRF, MRPS18A, MRTFA, MS4A1, MSANTD2, MSH6, MSN, MSR1, MTA1, MTDH, MTFR1, MTFR1L, MTMR1, MTMR3, MTSS2, MUC1, MUSTN1, MVB12A, MVP, MX1, MYBBP1A, MYCBP2, MYCBPAP, MYCT1, MYEF2, MYH10, MYH11, MYH14, MYH9, MYLK, MYO18A, MYO1C, MYO1E, MYO1F, MYO1G, MYO9A, MYO9B, MYOF, MYPOP, MYSM1, MZT2B, N4BP1, NAA30, NAB1, NAB2, NADSYN1, NAGK, NAMPT, NAP1L1, NAP1L4, NARS1, NASP, NAV1, NAV2, NAV3, NBEA, NBEAL1, NBEAL2, NBN, NCAPH2, NCBP1, NCBP2, NCBP3, NCF2, NCF4, NCK1, NCKAP5L, NCOA3, NCOA5, NCOA7, NCOR1, NCOR2, NDE1, NDRG1, NDRG2, NDUFV3, NEBL, NECAP2, NEDD1, NEDD4, NEK1, NEK3, NEK4, NEK7, NEK9, NELFA, NELFE, NES, NEURL1B, NEXN, NFATC1, NFATC2, NFATC2IP, NFATC3, NFATC4, NFIB, NFIC, NFIX, NFKB1, NGRN, NHERF1, NHSL1, NHSL2, NHSL3, NIBAN1, NIBAN2, NIN, NIPBL, NKAP, NKD2, NKX2-1, NME7, NMT1, NOC2L, NOL4L, NOL8, NOLC1, NOP16, NOP2, NOP56, NOS1AP, NOS3, NOSTRIN, NPHP4, NPM1, NPW, NR3C1, NRDC, NSD3, NSFL1C, NSMCE4A, NSUN5, NTHL1, NUCKS1, NUCLEOLIN, NUMA1, NUP107, NUP133, NUP153, NUP210L, NUP214, NUP35, NUP93, NUP98, NXF1, OAS1, OBSL1, OCIAD1, OCLN, ODAD3, ODAD4, ODF2, OFD1, OGFR, OPTN, OR4N4, ORAI1, OSBP, OSBPL10, OSBPL11, OSBPL1A, OSBPL5, OSBPL7, OSBPL8, OSTM1, OTUD4, OTUD7B, PABIR1, PABIR2, PABPC4, PACRGL, PACS2, PACSIN3, PAFAH1B3, PAG1, PAK1, PAK2, PAK4, PAK6, PALD1, PALLD, PALM, PALM2AKAP2, PALM3, PANK2, PAPOLG, PARD3, PARD3B, PARD6G, PARN, PARP10, PARP4, PARP9, PARVB, PAXX, PBDC1, PBRM1, PBX2, PBXIP1, PCDH1, PCDH12, PCDH7, PCDHGA10, PCDHGC3, PCM1, PCNT, PCNX3, PCSK9, PCYT1A, PDAP1, PDCD1, PDCD4, PDCD5, PDCD6IP, PDE3B, PDE4A, PDE4B, PDE4C, PDE4D, PDE4DIP, PDE5A, PDE8A, PDLIM2, PDLIM4, PDLIM5, PDLIM7, PDS5A, PDS5B, PDXDC1, PDXK, PDZD2, PEAK1, PEAR1, PECAM1, PELI2, PGM5, PGRMC1, PHACTR2, PHACTR4, PHC3, PHF11, PHF2, PHF3, PHF8, PHIP, PHKA2, PHLDA3, PHLDB1, PHLDB2, PHLPP1, PHRF1, PHYHD1, PI4K2A, PI4K2B, PID1, PIEZO1, PIGR, PIK3AP1, PIK3C2A, PIK3R5, PIK3R6, PIKFYVE, PIP5K1A, PITPNM1, PITPNM2, PJA1, PKD2L2, PKM, PKN1, PKN2, PKP2, PKP3, PKP4, PLCB2, PLCD1, PLCD3, PLCG1, PLCH2, PLCL1, PLEC, PLEKHA1, PLEKHA2, PLEKHA3, PLEKHA4, PLEKHA5, PLEKHA7, PLEKHF2, PLEKHG1, PLEKHG2, PLEKHG3, PLEKHG5, PLEKHH2, PLEKHM2, PLEKHM3, PLEKHO1, PLEKHO2, PLEKHS1, PLIN3, PLPP6, PLVAP, PML, PNISR, PNKP, PNPLA2, PNPLA7, PNPO, POC1B, POGZ, POLD3, POLR1G, POLR3D, POM121, POM121C, POR, PPAN, PPFIA1, PPFIBP1, PPFIBP2, PPHLN1, PPIG, PPIL4, PPIP5K1, PPIP5K2, PPL, PPM1F, PPM1H, PPP1R12A, PPP1R12B, PPP1R13L, PPP1R14A, PPP1R14C, PPP1R16A, PPP1R18, PPP1R1A, PPP1R1B, PPP1R2, PPP1R35, PPP1R3D, PPP1R3E, PPP1R9A, PPP2R5A, PPP2R5D, PPP6R2, PRAG1, PRAM1, PRCC, PRDX2, PRICKLE2, PRKAB1, PRKAB2, PRKAR2A, PRKAR2B, PRKCA, PRKCD, PRKCQ, PRKD1, PRKD2, PRKDC, PRKRIP1, PRMT3, PROB1, PROSER2, PRP4K, PRPF38B, PRR12, PRR14, PRR15, PRR29, PRR36, PRR5, PRRC2A, PRRC2B, PRRC2C, PRUNE2, PRX, PSIP1, PSMB10, PSMB8, PSMD4, PSMD9, PSMF1, PSPC1, PTBP1, PTBP3, PTDSS2, PTGER4, PTK2B, PTK7, PTPN1, PTPN11, PTPN12, PTPN13, PTPN14, PTPN21, PTPN3, PTPN6, PTPN7, PTPRC, PTPRCAP, PTS, PURB, PUS1, PWP1, PXN, PYGO2, PYM1, QSER1, R3HDM1, RAB11FIP1, RAB11FIP2, RAB11FIP3, RAB11FIP5, RAB12, RAB2B, RAB8A, RABEP1, RABL6, RAD23B, RAD54L2, RAD9A, RAI1, RAI14, RALBP1, RALGAPA1, RALGAPB, RALY, RANBP2, RANBP3, RAPGEF1, RAPGEF2, RAPGEF6, RAPH1, RASAL2, RASAL3, RASIP1, RASSF7, RB1CC1, RBBP6, RBBP8, RBBP8NL, RBL2, RBM10, RBM12B, RBM15, RBM15B, RBM23, RBM3, RBM33, RBM34, RBM4, RBM44, RBM6, RBM7, RBMX, RBMX2, RBMXL1, RBSN, RCC1, RCSD1, REEP3, REM1, REPIN1, REPS1, REPS2, RERE, RETREG2, RETREG3, REXO1, RFC1, RFFL, RFTN1, RFTN2, RFX5, RGCC, RGS12, RGS14, RGS3, RHBDD1, RHBDF1, RHBDF2, RHPN1, RIC1, RIC8A, RIF1, RILPL2, RIN1, RIN2, RIN3, RING1, RIPK1, RIPK2, RIPK3, RIPOR1, RITA1, RLIM, RMDN3, RNF113A, RNF123, RNF213, RNF214, RNF25, RNF31, RNF34, RNF4, RNH1, RNPEP, RO60, ROBO1, ROBO4, ROPN1L, ROR2, RORA, RP1, RPAIN, RPAP2, RPGR, RPL13, RPL14, RPL27A, RPL36AL, RPL4, RPRD2, RPS10, RPS6KA1, RPS6KA4, RPS6KC1, RRAGC, RRBP1, RRP12, RSL1D1, RSPH1, RSPH3, RSPH4A, RSRC2, RTKN, RTN4, RUBCN, S100A11, S1PR2, S1PR4, SAC3D1, SACK1E, SACK1G, SACK1H, SAFB, SAFB2, SAMD1, SAMD4A, SAMD9, SAMHD1, SAMSN1, SART3, SASH1, SASH3, SAXO4, SAXO6, SCAF1, SCAF11, SCAMP2, SCAP, SCARF1, SCARF2, SCEL, SCGB1A1, SCN7A, SCRIB, SCYL1, SDAD1, SDE2, SEC16A, SEC31A, SELENON, SELPLG, SEMA4D, SENP3, SENP7, SEPHS2, SET, SETD1B, SETD2, SETX, SF3B2, SFSWAP, SFTPA1, SGPP1, SGTA, SH2B1, SH2B2, SH2D3A, SH2D3C, SH3BP1, SH3BP2, SH3BP5L, SH3GL1, SH3KBP1, SH3PXD2A, SH3PXD2B, SH3RF3, SHANK2, SHANK3, SHB, SHC3, SHROOM2, SHROOM3, SHROOM4, SIGLEC7, SIK2, SIK3, SIN3A, SIPA1, SIPA1L1, SIPA1L2, SIPA1L3, SIRT1, SIRT2, SKAP2, SLA2, SLAIN2, SLC12A2, SLC12A7, SLC16A7, SLC17A5, SLC19A1, SLC20A2, SLC25A46, SLC26A2, SLC27A3, SLC30A10, SLC35A5, SLC35H1, SLC38A10, SLC38A7, SLC44A1, SLC44A3, SLC4A1AP, SLC4A5, SLC4A7, SLC7A6OS, SLC9A1, SLC9A9, SLCO2B1, SLCO4C1, SLK, SLTM, SLX4, SMAP2, SMARCA2, SMARCA4, SMARCC1, SMC1A, SMC4, SMCR8, SMG1, SMG6, SMG9, SMPD3, SMTN, SMTNL2, SNAP23, SNAPC4, SNAPIN, SNCAIP, SNIP1, SNRK, SNRNP70, SNRPA, SNTA1, SNTB1, SNTB2, SNX1, SNX14, SNX17, SNX2, SNX20, SNX30, SNX9, SON, SORBS1, SORBS2, SORBS3, SOS1, SOWAHC, SOX13, SOX5, SOX7, SP1, SP100, SP110, SP140, SPACA9, SPAG1, SPAG16, SPAG6, SPAG7, SPAG9, SPAST, SPATA18, SPATA2, SPATA6, SPATA6L, SPATS2L, SPECC1, SPEF1, SPEG, SPEN, SPG21, SPHK2, SPICE1, SPINDOC, SPN, SPTAN1, SPTBN1, SPTY2D1, SQSTM1, SRCAP, SRGAP3, SRRM1, SRRM2, SRSF11, SRSF4, SRSF6, SRSF8, SSH2, SSH3, SSRP1, STARD10, STARD13, STARD3NL, STAT1, STAT2, STAT4, STAT5A, STBD1, STIM1, STIM2, STK10, STK11IP, STK17A, STK24, STK32C, STK39, STK4, STMND1, STOML2, STRN, STRN4, STX12, STX4, SUB1, SUCO, SUGP1, SUGP2, SUN2, SUPT5H, SUPT6H, SUPV3L1, SURF6, SUZ12, SVIL, SVIP, SYCP2, SYDE1, SYDE2, SYK, SYMPK, SYN1, SYNC, SYNE1, SYNJ1, SYNJ2, SYNM, SYNPO, SYNPO2, SYNRG, SYT17, SYTL4, SZRD1, SZT2, TAB2, TACC1, TACC2, TAF15, TAF3, TAGAP, TAGLN, TAGLN2, TAL1, TAMALIN, TANC1, TANC2, TANGO2, TANK, TASOR, TASOR2, TATDN2, TBC1D1, TBC1D10A, TBC1D10B, TBC1D10C, TBC1D13, TBC1D15, TBC1D2, TBC1D22A, TBC1D22B, TBC1D23, TBC1D4, TBC1D5, TBC1D9B, TBCC, TBCE, TBL1X, TBX2, TBX3, TBX5, TBXA2R, TC2N, TCAF1, TCEA1, TCEA3, TCERG1, TCF20, TCOF1, TCP11L1, TDRP, TEAD3, TEKT3, TERF1, TERF2IP, TESK2, TET2, TEX264, TEX55, TFAP4, TFEB, TFG, TFPT, TGFB1I1, TGFBR2, TGFBRAP1, TGM2, TGOLN2, THAP9, THRAP3, THSD1, THYN1, TIMELESS, TJAP1, TJP1, TJP2, TJP3, TLE3, TLK2, TLN1, TMA16, TMBIM1, TMC5, TMCC2, TMEM100, TMEM109, TMEM11, TMEM119, TMEM131, TMEM163, TMEM184B, TMEM201, TMEM237, TMEM26, TMEM266, TMEM41B, TMEM51, TMEM65, TMF1, TMPO, TMSB4X, TMX1, TNFAIP2, TNFRSF14, TNIK, TNIP1, TNRC18, TNRC6B, TNS1, TNS2, TNS3, TOGARAM2, TOM1, TOM1L1, TOMM70, TOP2A, TOP2B, TOPORS, TOR1AIP1, TOR4A, TOX4, TP53BP1, TP53INP1, TP53RK, TPD52L1, TPD52L2, TPGS1, TPI1, TPPP, TPPP3, TPR, TPRN, TRAF1, TRAF3IP3, TRAFD1, TRAK1, TRAPPC12, TRAPPC8, TRERF1, TREX1, TRIM25, TRIM28, TRIM33, TRIM47, TRIOBP, TRIP10, TRIP12, TRIP6, TRIR, TRMT112, TRPC6, TRPV2, TSC1, TSC2, TSC22D3, TSC22D4, TSPYL1, TSPYL2, TSSC4, TSTD1, TTC28, TTC33, TTYH3, TUBGCP3, TUSC1, TVP23B, TWF1, TXLNA, TXLNG, TYROBP, UACA, UBA7, UBAC1, UBAP1, UBE2J1, UBE2O, UBL7, UBN2, UBXN6, UCKL1, UFD1, UFL1, UGDH, UGP2, UHRF1, UHRF2, UIMC1, ULBP3, UNC13B, UNC13D, UNC93B1, UNG, URI1, USB1, USO1, USP10, USP19, USP24, USP36, USP39, USP45, USP5, USP54, USP6NL, UTP18, UTRN, VAMP8, VAPA, VARS2, VASP, VAV1, VCAN, VCL, VCPIP1, VEPH1, VGLL4, VILL, VIM, VPS13B, VPS13C, VPS13D, VPS26A, VPS26B, VPS51, VRK1, VRK3, VSIR, VTI1B, VWA5A, WAC, WAPL, WARS1, WAS, WASF2, WASHC2C, WASL, WBP4, WDR20, WDR43, WDR44, WDR46, WDR55, WDR59, WDTC1, WHAMM, WIPF1, WIPF2, WIPI2, WIZ, WNK1, WRAP53, WTIP, WWC3, WWP2, WWTR1, XIRP1, XPC, XPO1, XRCC4, XRCC6, XRN2, YAP1, YBX3, YEATS2, YIPF6, YLPM1, YTHDC1, ZBED6, ZBP1, ZBTB11, ZBTB21, ZBTB3, ZBTB37, ZBTB4, ZBTB7A, ZC2HC1A, ZC3H13, ZC3H14, ZC3H18, ZC3H4, ZC3HAV1, ZC3HC1, ZCCHC10, ZCCHC24, ZCCHC8, ZDHHC20, ZDHHC5, ZDHHC8, ZFC3H1, ZFP36L2, ZFPM2, ZFYVE16, ZFYVE19, ZFYVE26, ZHX3, ZKSCAN1, ZKSCAN4, ZKSCAN8, ZMYM4, ZMYND8, ZNF106, ZNF141, ZNF185, ZNF219, ZNF22, ZNF280D, ZNF282, ZNF318, ZNF322, ZNF326, ZNF358, ZNF362, ZNF391, ZNF395, ZNF407, ZNF414, ZNF438, ZNF445, ZNF462, ZNF513, ZNF516, ZNF518A, ZNF521, ZNF532, ZNF552, ZNF57, ZNF608, ZNF629, ZNF638, ZNF641, ZNF652, ZNF655, ZNF687, ZNF778, ZNF784, ZNF816, ZNF830, ZNHIT2, ZNHIT6, ZNRF2, ZSCAN18, ZYX, ZZEF1
